Gene lists read by software from the paper's tables and supplementary files (Rummagene). Names were converted to human gene symbols, whatever the organism studied; row order is not kept.

Genes (13): CCL27, CXCL9, CCL7, CCL2, IL5, IL2, MIF, IL17A, KITLG, TNFSF10, IL3, IL10, IL15
Column: fpubh-12-1393627.nxml-Table_7-Variable

Paper: PMC11231092
